Paper: PMC6333986
Source: Rummagene, which extracts columns of genes from supplementary tables. Genes are given as human symbols even where the study used another organism, and not in the table's order.

Column: crt-2018-157.nxml--Gene_mutation
Genes (20): STK33 MS4A12 CREB3L3 EFCAB6 LEKR1 MYCT1 CARD6 NUDT17 CPNE1 VRK1 WWOX PRC1 SAMD11 CASP8AP2 CABLES1 DNAH14 CASC3 CNDP2 EXO5 RRP15
